Paper: PMC6441908
Source: Rummagene, which extracts columns of genes from supplementary tables. Genes are given as human symbols even where the study used another organism, and not in the table's order.

Column: MOL2-13-840-s002.xlsx-lncRNA_list-Unnamed_15
Caption: > 2.0, which consisted of 230 down‐regulated and 102 up‐regulated lncRNA (Fig. 1A, Table **S6**)  Table S6. Profile of differentially expressed lncRNA  Click here for additional data file
Genes (160): ADAMTSL3, EIF1, THSD7A, TBX2, RAB11A, SPOCK2, ADAMTS1, PECAM1, FGF14, PREX2, RFLNB, ADGRF5, HBB, PLAGL1, PCOLCE2, ADGRL2, LIN7A, SCN7A, NOL11, ADAMTS5, FGF2, RPL30, CD93, FOSB, MASP1, CCNB1, ADARB1, ABCG1, GUCY1A2, RBMS2, SCN4B, SPARCL1, DOK6, KATNAL1, HMGB3, ZNF331, REPS2, GPX3, GADD45B, MUC5B, EGR3, ADRB1, MACC1, MUC4, URB1, AGER, DGKH, DHX15, FER, ZEB2, MS4A2, GFOD1, KIAA0040, IL33R, TACC1, ELAPOR1, EMCN, CD59, SEMA5A, PMP22, ARHGAP29, RDX, ASPM, ELAPOR2, PLSCR4, ART4, RAP1A, PPARG, MOCS1, ANO1, DMD, RNF152, SAMD5, KLF10, PRG4, COL4A4, CCDC50, TCF4, ABCG2, KHDC4, SPP1, MYH10, ATP6V0E1, COL4A1, RPGR, SLC31A2, ELMO1, MATR3, LSAMP, CNR1, SOX4, XAGE1A, CEACAM1, IRAK3, SETBP1, NCKAP5, PGAP4, PEAK1, MINDY4, SGCD, TSPAN18, SAMD12, RBKS, MMP1, SLC39A8, KCNQ3, NUCLEOLIN, ZNF704, ITGA1, SYN3, CHRM3, SYNPO2, FHL1, LCP2, TLR4, TTN, CR2, PRRC2A, PARP16, CLIC5, TRPC6, MGST1, NFASC, PIEZO2, AKT3, TBX3, CSGALNACT1, CDON, GFRA1, PGR, RPL23, CREB5, SLC2A3, TTLL7, DST, ASPA, EDNRB, FGL2, DPYSL2, ACVRL1, RBMS3, FAM43A, SFTPA1, FOXO3, CLDN10, NFIB, TOP2A, ANK2, CD34, MSR1, NNMT, PABPC4, SFTPA2, TGFBR3, TNXB, SPTBN1, TGFBR2, KCNMB4, FBXO32, RORA

Column: MOL2-13-840-s002.xlsx-lncRNA_list-Unnamed_17
Caption: > 2.0, which consisted of 230 down‐regulated and 102 up‐regulated lncRNA (Fig. 1A, Table **S6**)  Table S6. Profile of differentially expressed lncRNA  Click here for additional data file
Genes (41): MARCO, ADAMTS9, SIL1, AFAP1, PIP5K1B, RAB11FIP1, ITGBL1, MYADM, DAAM2, TPR, CRLS1, CLDN18, CCDC146, OSBPL6, C5orf58, DMAC2L, LYN, FKBP15, SPTBN1, HBA2, TMEM39A, TP53I11, TIMP3, MUC5B, PTPRQ, C12orf60, IQSEC3, DZIP1, OGFRL1, BABAM2, ERCC1, S1PR1, ZFPM2, PRSS23, RNF5, CYP21A2, FPR1, NECAP1, LHFPL3, ANAPC16, EMP2
